Source: Rummagene, which extracts columns of genes from supplementary tables. Genes are given as human symbols even where the study used another organism, and not in the table's order.

Genes (313): RPS7, CALR, CD69, MPO, RPS13, IFI30, EBPL, HSPD1, RPS12, LUC7L3, RPL35, BPTF, HERC2, TNFSF13B, APEX1, FCN1, DUSP1, ANXA2, S100A9, BTF3, CEBPD, VCAN, RPL19, TPSD1, NAMPT, RPL7A, SORL1, RPL13A, HOPX, TPM4, CCNL2, IFNGR1, S100A12, ANXA5, AKR1C3, MECOM, TSC22D1, RPS15, LIMS1, SMG1, BCAT1, CD14, ERG, C1orf162, RPL17, SENP6, TUT4, RPL11, HNRNPA1, MS4A7, RPL15, RPL18, JUNB, BCL11A, DAPK1, GOLGB1, PRSS57, RPL30, OAF, CHD4, CDK6, CXCL8, RPS15A, MMRN1, PIM1, RPS16, ZFAND5, EEF1B2, BTG1, HSP90AB1, AZU1, SCPEP1, SAT1, XIRP2, RPL39, MAN1A1, RPL4, GPCPD1, TNFAIP2, ZBTB44, OGA, FOS, DSE, CPT1A, RPS20, CYBB, SATB1, RPS19, RPS3A, ZFP36, SLC38A1, CLEC7A, VIM, IQGAP1, TCF4, STON2, MT-ND1, RPL5, DDAH2, TIA1, GCSAML, RPL7, ETS2, GUCY1A1, ITM2A, PNISR, RPL12, AHNAK, TLR4, RPL34, HEMGN, PRKACB, CSTA, RPS18, CLEC12A, NUCB2, S100A11, ARL4A, RPL10, SPINK2, PAN3, N4BP2L2, RPS4X, FGR, ADA2, GNA15, RPS10, CHD9, TYMP, NPR3, RPL3, ELANE, MIF, GPM6A, CTSS, CAST, CD96, SCHIP1, USP15, GRN, KDM5B, RNF125, TFDP2, PTPRCAP, S100A6, EEF1G, POU4F1, LST1, TYROBP, AFF1, NPM1, CTSB, FLT3, RPL31, RPL32, SERPINA1, FTL, AIF1, GNPTAB, NAP1L1, KMT2A, RPL8, CLEC11A, RPS6, MNDA, MCL1, SOCS2, NRIP1, TXNIP, ANKRD36C, RPL37, PRTN3, CFD, RPS29, RHEX, AMD1, RPL24, RPL29, RPL27A, SMYD3, MEGF9, JUN, CD52, NCF2, ITGA6, TNRC6B, ITSN2, STK17B, SOX4, GATA2, ITGB2, CTSH, DDX17, NFKBIZ, RPL35A, MAFB, LYZ, LYST, EVI2B, RPS24, CD34, NKTR, LCP1, RPL10A, CD68, RPS27A, VMP1, ZMYND8, CPA3, S100A10, RPS3, MAP7, LGALS3, H1-0, FCER1G, RPSA, RPL6, RPL38, UPF2, ZBTB20, RPS17, MACF1, MDM4, IL17RA, MS4A6A, FTH1, KCTD12, UBC, RPS21, RPL23, RPL14, CELF2, RPS11, FYB1, PNN, S100A8, RPL37A, RPL13, BRWD1, SSBP2, CD163, TFPI, PLIN2, MSI2, ITPR2, DMXL2, PTPRC, CNST, OGT, LAPTM5, ADAM28, SERPINB1, RPL26, RPL23A, RPL22, APOOL, SLC35F2, RPL27, RPS28, EGFL7, ATRX, FGL2, MAP1A, FBXL5, TPSB2, TAOK3, RPS23, TTC14, RPL41, RPS8, PTMA, NFKBIA, SRGN, RPL36A, EEF1A1, CTSD, RPS2, CCND2, RPS5, SMIM24, BCL2A1, RACK1, TMSB4X, MT-ND3, NPDC1, MARCKS, CD3D, ASAH1, RUNX1, RPS14, MPEG1, SPN, PSAP, ANGPT1, RPL18A, RPL9, VSIR, ZMIZ1, SELENOP, CD200, RPLP2, RPLP0, GNAQ, RSRP1, MPG, CEP70, ANXA1, S100A4, CD99, TKT, ZRANB2, MEF2C, APLP2
Column: 41592_2025_2857_MOESM4_ESM.xlsb-Table_S10-Supplementary_Table_10_AML_gene_signatures_related_to_Extended_Data_Figure_6a

Genes (7): C5, FUT1, C4A, C7, C3, C6, C2
Column: 41592_2025_2857_MOESM4_ESM.xlsb-Table_S13-Unnamed_3

Paper: PMC12615260
